Source: Rummagene, which extracts columns of genes from supplementary tables. Genes are given as human symbols even where the study used another organism, and not in the table's order.

Genes (8): EDN2, DHCR24, FADS2, FST, DHCR7, CYP19A1, HSD3B2, INSIG1
Column: 41467_2025_62951_MOESM1_ESM.pdf-4-Unnamed_2

Genes (646): ANKRD27, DSP, ST8SIA5, PRXL2A, DSG2, CIT, LIMCH1, KCND1, TMEM150C, CCKBR, DEPP1, SCN4A, TMPRSS6, DAPK2, BTNL9, CLMP, SAMM50, AARSD1, CPNE2, WIF1, CDK16, TRAM2, LPL, STIL, EML5, FSHR, DHX36, ITPKA, C1orf115, CDC14B, AURKB, DSEL, MCF2L, KSR1, STX1B, RRM2, PODXL, GSTA1, SPDYE6, TUB, CRACD, CLDN3, RIMS4, UBA1, HOMER2, GAGE10, CA6, PITPNM1, SETDB2, CXCL14, TMEM164, TMEM37, EQTN, FBXO40, FKBP11, P3H2, TOP2A, FDCSP, MDK, CARHSP1, ZFYVE21, MXD3, RHOU, DRP2, LSS, COL4A3, CBARP, PLEKHG5, GPRASP1, PTPRH, MYEF2, MGAT4A, PRKCG, TSPAN6, ALDH1A2, TINAGL1, ZFP36L2, MEGF6, RGL1, OSBPL7, GSTA2, ZNF703, IGFBP1, KNL1, MYCBPAP, ASF1B, RRAS2, FAT3, CCDC136, MAOB, RHBDD2, TSPAN7, XYLT2, WDR97, CCDC74A, MYL9, TP53I11, ZNF641, SLC19A3, CADPS2, CALCRL, SLC1A6, ALOX15B, GPR176, ZNF423, PTCH2, GPR162, ANKRD1, AVEN, RAD54L, MFSD12, PADI2, UBE2C, SOBP, PLCH2, FBXO43, ZNF713, DAPK1, BUB1B, LASP1NB, VSTM4, PBX1, ERAP2, TTLL12, IL12RB1, POPDC2, TMT1B, KLHL5, DAPL1, ATG16L2, PLB1, DOK7, HASPIN, TNPO3, TLL2, HSPB7, CDH4, GSPT2, ZNF367, TNFSF4, UNC5A, ZNF331, PPP1R12B, BIRC5, EFNB2, DUOXA2, ARMH4, CENPA, IHO1, RCAN1, DLGAP5, KLHDC8A, TRIM16, ZNF521, SLC2A4, TP53INP2, E2F7, PEG10, MORN3, TBL2, KCNK6, PODXL2, SYCP1, FAM222A, MOCOS, PRAG1, TMC7, HOPX, NCOA7, PRRT1, HEBP1, SPTSSB, TAGLN3, SLC1A5, TMPRSS9, ABCC3, SYTL2, ANKRD23, STK32C, RTKN2, GTSE1, PLK1, SYT12, ZCCHC12, SOX4, CRHBP, GRIK1, CBLB, PGGHG, TMSB15A, MUC19, CDCA5, BUB1, PHACTR3, TTYH1, MCM5, LRATD2, PTPRS, C2CD4A, ENOX1, DCHS1, TAFA5, ZNF469, PPFIBP1, CENPU, OLFM1, GREB1, CLDN12, ADGRG1, NSD2, ZNF620, HSD11B2, AFF2, C12orf76, FHL2, AMH, FBXL13, TTK, RBM20, CCNB2, NUSAP1, STEAP1B, SGO1, PIP5K1B, CDK19, C5AR2, CRIP3, SEMA3E, STEAP3, KIF23, CLDN10, ITLN1, DMRT2, AURKA, SPTLC2, ARNT2, MARCKSL1, EPB41L4B, USP53, ENPP1, KCNH3, MELK, CCDC200, TICRR, PBK, RETN, SEMA5B, CSMD3, VIT, NUDT3, PMEL, KIF26A, HGFAC, CLDN11, SYNE2, RHOXF1, GRID2, NHSL3, SH2D2A, ABCC4, TBC1D9B, CDO1, PRICKLE1, PCLAF, PILRB, AGPAT4, EPS8, ZNF195, TAFA2, ULK4, FBLN7, NPNT, IQGAP3, ZDBF2, SPAG5, ZDHHC9, ADAM33, NCBP3, GDF7, MAPK14, NCALD, AJUBA, KIF14, CACNG4, KIF20A, KIF27, KIFC1, TMEM171, SFRP4, ADPRH, TNFRSF19, C2CD2, TCIM, NAV2, CCNA2, FAM169A, PPP1R14A, HJURP, S1PR3, AGL, DPF3, BCL7A, COL9A2, PPM1L, PABIR2, ADAMTS16, LRAT, CENPE, SRPK2, MCM7, PCED1B, HDHD3, CASK, DLK1, CES3, ABLIM1, KCNMB2, ACVRL1, ARHGAP33, CELA3B, SERPINE2, CMKLR2, DCST2, SCN3B, RGL3, AK7, PNRC1, SPRR2E, LARGE2, P3H4, ANO9, NDC80, GM2A, MCF2, CDKN3, MATN2, POLR2J3, GMDS, PITX2, RALYL, CASR, NDRG2, TET1, SCNN1D, MMP10, NOSTRIN, TVP23A, IGFBP5, MLPH, NPIPB15, S1PR1, CACNB3, FMN2, KCTD15, GPRIN2, MRAS, ATF7IP2, PRLR, B3GAT2, PRSS50, TEKTIP1, DAW1, RGS11, COL4A4, RGS9BP, LRP5, TNNI3, KIF24, CRIPTO, SPR, AQP5, KLK3, NUDT8, SCD5, SERPINB6, GAREM1, TNK1, DNAJA2, S100B, MAGED4B, ITPR2, SLC43A3, LHX9, CDC20, E2F1, ZNF385B, GSDMB, PCDH17, LPCAT3, DACH2, BRME1, ENTREP2, ZNF451, CCN2, AMD1, FOXM1, GRAMD1A, DKC1, SUV39H1, COBLL1, MFAP2, MZF1, CD99L2, SEC14L2, GAD1, TNXB, PDE8A, TCEA3, PRRG1, ADGRF4, PRDM15, NPFFR1, GRB14, SERTAD4, MYO7B, PRXL2B, MYO5B, SATB1, GNPDA1, KIF2C, LINGO1, ALDH1L1, MOBP, MTNAP1, GMPR, BLM, MYBL2, IRS1, MTM1, MYO18B, DDTL, PHEX, TTBK1, CORO2A, AQP2, ARRDC5, ALAD, C7, ASPG, CCM2L, LINGO3, ZNF66, PLEKHG1, CDH24, ANXA9, POLQ, CHRNA7, NAXD, BAZ1B, NPIPA7, WNK2, SEMA3B, EFNB1, MICOS10, SLC9A7, TSSK4, GSTA3, PALM2AKAP2, TUSC1, SPRR2F, IDH1, ADGRD1, LUZP2, NOS2, JUP, ATP1B2, PPID, FAM13C, RNF8, ESR2, LRRC17, MINDY1, CNKSR1, SPN, PARP4, HYCC2, EML1, ACTA1, RFC3, MRPS26, MAP1LC3A, NHLRC2, ZNF774, ADAMTS18, ARVCF, IL7R, MMP15, KCNT1, CCDC3, SLC25A27, FIBCD1, LCT, ID3, P2RX1, MYH11, ARMH3, KIF18B, ST6GAL2, BCAP31, MATN3, FRMD4A, MYBL1, PRR15, KCNS3, PAK3, NTNG1, CCDC85A, CDC45, GLB1L3, ASB15, IQCN, SHF, BBS1, SELENOP, ZNF70, NUP210, GCNT3, PDZD4, VWC2, SBK1, SPICE1, GCAT, CLEC4M, CFAP70, AFF3, ORC6, DENND2A, RHCG, CEP55, SSBP3, PABIR3, CBLN1, RHBG, NPIPB4, TCF19, ABLIM3, CLEC2L, ECH1, TOX, KCNC4, SLC30A1, NCAPH, DAAM2, SHANK1, PRKCQ, QRICH2, KLHDC8B, GPM6A, CUL4B, MYPN, DPY19L3, PANX1, LRRC8C, FAM78A, TPX2, SIGLEC11, SSX2IP, IHH, DEPTOR, LIMS2, ADRA2A, SPC25, GPX3, NDP, CDH3, NKPD1, STRIP2, TRERF1, PCNX2, RGS4, SLC16A3, KIT, PLEKHA5, UBE2QL1, TMEM108, GABBR1, ACMSD, FN1, NUF2, ZFPM1, RNF14, PROZ, AKAP5, CENPK, LCN12, DSCAML1, ACSM1, PRC1, SACK1D, COL8A2, ARHGEF16, OXTR, MTCL1, RAB3A, NKAIN1, ASTN2, SLC7A3, ARHGAP28, RASAL1, EXO1, FAM241A, PTPRZ1, KCNQ1, FRMD5, PTGIS, TEK, HMMR, RCAN2, OLFML2A, PGAP2, EXTL1, TROAP, AOX1, PYGM, CENPM, ADGRG6, MKI67, ACAN, PRR11, FBXO21, SLC44A5, IL13RA2, SMPDL3A, ACSS3, KIF15, MEX3A, SERINC3, ANKS1B, KNDC1, TUBA1C, ARHGEF6, FSCN1, CDK1, PGA3, NAP1L4, ACSM3, PGA4, AMT, SERTM1, TAFA3, GCNT4, PTPN3, MKX, CARNS1, CENPH, VCF1
Column: 41467_2025_62951_MOESM5_ESM.xlsx-HA-PCOS_vs_Control-gene_name

Genes (167): CCM2L, RGS4, DAAM2, TTBK1, ADM2, DTL, LIAT1, DENND2A, FBXO40, AFF3, ANXA9, C2CD4C, POLH, DAPK1, LINGO1, SYNE4, ASAP3, SIGLEC11, NUSAP1, RHCG, CDH4, ZNF385B, CRIP3, FAM78A, FAT3, KCNMB2, DEPTOR, IQCN, SOX4, TNXB, QRICH2, TLL2, PTPRZ1, SPRR3, MMP10, PRR15, KLHL5, CMKLR2, CELSR2, PLEKHG4B, TRO, TNFSF4, MMP1, SCNN1D, HFE, ZNF69, VWC2, TCEA3, DSG2, MKI67, KIF26A, CCDC200, VSTM4, IGFBP5, CELA3B, SDCBP2, ZNF774, PRRT1, SPRR2F, KIF11, LRAT, BMP3, PYGM, DEPP1, SACK1D, EML5, SCN4A, CIT, MYO5B, RIMS2, PLK1, TCN1, PTGIS, TEKTIP1, SLC35E2B, FKBP11, PRRX1, H1-3, ASPG, COL4A3, TOP2A, MT1X, GREB1, PCLO, RIMS3, MZF1, PLEKHG5, EPOP, IQGAP3, STIL, SBK1, PTCH2, KIF20A, ASF1B, KIF2C, NTNG1, MYO7B, CAMP, KIF18B, SLC44A5, DNAJC25, PRR11, MAP3K12, BUB1, RGL3, KIFC1, SLC39A14, PLIN2, GPR176, POLQ, IGDCC4, MT-ND5, PROK2, CBX2, FIBIN, NOS2, CYYR1, UBE2C, CENPM, CDC20, ECEL1, ST8SIA1, ST6GAL2, PGM5, KCNA5, FRMD4A, CXCL14, ZNF713, PRSS50, LCN12, UPK3B, ADRA2A, FGF1, FSHR, ERMP1, CCL20, MT1M, CRACD, KCNJ5, TMEM108, TAFA3, CCDC184, ARHGAP28, MYH11, AURKB, SCN3B, RHBG, SGO1, LYPD3, ZNF70, SYCP1, ID3, PLEKHH1, EPAS1, KCND1, PROSER3, FOXM1, HSD11B2, GATD1, IHH, GTSE1, HUWE1, MINDY1, SIGLEC16, TCIM, PID1, DNAJC22
Column: 41467_2025_62951_MOESM5_ESM.xlsx-NA-PCOS_vs_Control-gene_name

Genes (1164): ALDOC, GOLGA8A, RELA, SH2B3, SLC9A3, ABCA7, SAMD11, SERPING1, SCIN, ST8SIA1, PYCR3, HSD3B2, ARFGEF3, ADAMTSL1, ARHGAP45, SLC6A8, BRSK1, IL2RG, HEYL, PLEK, PCSK4, FH, SEMA5B, STAMBP, PGF, ARMH1, FDXR, NCKIPSD, LOX, SFXN3, JRKL, TLCD1, MIMS1, SLCO4A1, S1PR3, OXSM, ZBTB25, CDC6, NUDT18, SMPDL3A, F3, CRLF2, NRXN2, FKBP5, MIDEAS, LIMCH1, ZNF114, USP2, C4BPB, ERMP1, ACADVL, H2BC5, GTF2IRD2, MAPK13, BCAN, HKDC1, DCTPP1, C2orf81, STC2, SNCG, KCNAB2, PDZD4, PLA2G4A, MTHFD1, GLTP, EHHADH, PCDH18, BHLHE40, PAIP2B, DENND2A, INSYN2B, MT1X, PAG1, ATP2A3, TRHDE, ADAMTSL4, JMY, NPHP3, VASN, EPSTI1, MAP3K15, RHCE, GINS1, CD83, CENPW, TRIM36, NDUFAF4, HOXD13, HMGCL, PAX8, WSB1, KDM4B, FCMR, FANK1, PSMA6, MAP6D1, PTGS1, DPCD, GJA3, SLC14A1, NR2F2, ALDH1A3, ZWILCH, PAQR5, LONP1, IGFBP4, SLC26A11, HUNK, HK2, TNFAIP8, GNG2, HNRNPM, RRAGD, EEPD1, ATP8B3, SLC35D4, TUB, RRM2, RHD, CHST4, MAFF, NAMPT, GLRX2, MME, TANC2, ADRA1D, IGSF9, NR1D1, TFB1M, CECR2, TENT5A, CNOT8, MNS1, MAF, GBP4, DBH, CAMKMT, BPNT2, RBPJ, AANAT, EGLN3, MON1A, ZNF770, P4HA2, SIK1, ARHGAP4, CALD1, F8A3, ATP5MC1, ANO4, CALHM5, FDPS, PROSER2, PTPRN2, BPGM, EIF3CL, SIDT2, PLAC1, MYO1E, ASIC3, POLI, EPHB6, MT1F, SMAD9, UTP20, GPD1L, CCN2, TMEM237, ABCG1, MAPK10, NRG2, BNC1, C1orf198, TTC39A, ITGA5, SRSF8, METTL25, PAK1IP1, GPR155, LYPD6, WDR4, ENO3, CSPG5, GCSH, ASF1B, LDHD, STK10, PFKFB4, MASP1, FST, SBSPON, CYP19A1, GLIPR2, SH3BP2, ST6GALNAC5, BIRC5, IL32, CPOX, KLHL35, TUBB4A, VEGFA, LIPE, SPATA18, ACAT2, PRTN3, P4HA1, RXFP1, LURAP1L, CHML, FNDC4, ZNF331, FSCN2, PRPS1, CSTF3, PYGL, BTG1, CDK5R2, PDE6A, SLC1A1, GDF6, KRT38, PARP8, DHX40, CENPI, AP1M2, SCN3A, CLIP3, CCDC200, GPRC5A, TACR1, PEX3, OBSCN, ANKRD2, ZNF641, SLC52A1, SEMA4B, PTBP1, POU2F2, CA9, ORAI3, C16orf46, DUT, SLC25A13, DDIT3, MFNG, SOX7, CIART, LRRC3, DPYSL4, PTPRF, TRPT1, INHA, F12, TMEM71, SNCA, S1PR4, NUAK2, ZNF841, LIN52, ESCO2, GOLGA8R, GUCY1B1, KLHDC7B, CA12, MT-CO3, INSIG1, HDAC8, MSMO1, CACNA1H, TBC1D22A, NOG, TMEM45A, ZDBF2, ZNF432, NXPH2, C1QTNF1, RAB43, SH2B2, FASN, MSANTD3, CNTNAP1, DPF3, PARM1, SLC25A33, RIOK3, KDM6B, AOPEP, JAM3, SCFD2, SPHK1, DNAH6, ACTN2, ABCA13, PPP1R3B, FGF5, PBX1, PSORS1C1, GRIK4, ANKRD1, SFXN2, UCN2, IL4R, LAPTM5, DRD4, AFAP1L1, SNTA1, TNFRSF19, TNFAIP3, LGI4, ADM2, PVR, HOXA13, CFAP96, EGFR, SERPINE1, SMPD3, ABHD3, GPR39, LGR5, SPAG4, RHPN1, NRGN, PPARGC1B, LRRC75A, LZTS2, YEATS2, IFIT1, MRAP2, TPK1, ALOXE3, DHFR, SEMA7A, TSPAN15, CCDC126, DNAH1, TMEM38A, TCP11L2, MBNL3, EOLA1, CDCA7, ELANE, COL5A3, ISYNA1, ILF2, CSDC2, SLC6A6, SRCIN1, PPM1D, ROBO3, SLC44A5, BNIP3, ATP7B, TMT1A, FAM81A, ZNF419, GLI1, FERMT3, SLC25A12, SAMHD1, GRIA3, GCKR, NPPB, SLC2A13, HOOK2, PTH1R, DTNA, BRINP1, EEF1A2, SLC38A5, ARLN, SLC6A9, OTUB2, ZP1, ODC1, PPP1R3E, ZNF185, MCTP1, TGFA, PLA2G4C, PCYT2, FADS2, TIMM23B, SESN2, TMEM37, ZNF395, ANGPTL4, CATSPERE, HS3ST5, HLF, CXCL8, ALS2CL, RELL1, C2orf72, PCED1B, TNFSF4, BCL2, CLDN14, IL1B, FAM219A, STMN1, EBP, TLE6, CHST15, RRS1, CDKN3, PPAN, CLSPN, STYK1, DUSP6, TIMM17A, ZDHHC14, CACNA1B, LGALS2, FEN1, PTX3, EGLN1, HIC1, MIB2, SRP19, ODF1, ADORA1, HMGB1, SYNGR3, CEP250, MAL2, ZDHHC9, RNF157, ZMAT1, WFDC3, MYH16, C1QTNF7, C11orf87, NR1I3, FRK, NFKBID, ZNF44, SLC2A1, WFIKKN1, G0S2, MEGF9, PLAT, CDC45, CORIN, DGKI, ANG, ACAP1, CTSF, SYTL3, RASSF2, VSNL1, PIK3R3, NACAD, GOLGA7B, CCR10, CREG2, ZNF347, DIPK2A, HFE, KLF10, PTPRN, COL13A1, CACNB4, VASH2, PPP2R5B, TRIM7, NAV2, H2AC6, CCNI2, TMEM200A, DGCR6, SPICE1, RCAN1, EFHC2, CEP41, LRP1, AP1S3, PDXP, NDRG1, IL1RAP, PCDH10, CCPG1, INHBE, TUBB4B, MVD, GPR146, ZNF493, CFAP44, DPY19L2, TBC1D3F, COL9A2, ABCB6, ARRDC3, PCDH1, GLYATL1, ANXA8, PMVK, LDHA, ZNF175, ABCA1, SEC61G, CHORDC1, PDK3, SLC26A1, ITPR1, SLC2A3, PIK3CD, ANGPTL6, ATPSCKMT, STC1, ETS1, CNN1, ARTN, PGK1, MAP2K1, PHLDA2, SCAMP5, GPHRB, ANGPT4, ENTREP2, RLF, PIP5KL1, MAB21L1, ARRDC4, THAP8, CHSY1, C2orf92, MYO15B, SORCS3, AEN, EHD1, MLLT3, SQLE, PDK1, PLA2G4D, SEMA6B, UPK1A, PDZD7, TFPI, FAM117B, RUVBL1, ABTB3, TGFBI, POFUT4, SMOX, ABCB5, ZNF875, SLC30A3, GINS4, ST8SIA4, VPS37D, EBI3, CHAC1, TIMP3, CTAGE6, ZNF215, FUT4, GAA, CLIC2, ID3, SPTLC3, CALCOCO1, GYS1, CRYBG3, RNF150, TUBA1B, KRABD4, SPA17, HAUS6, TCAF2, LMAN1, TGFB3, SPP1, ST14, MCM3, CACNG8, UBE2T, PRKAR2B, MPI, TRPA1, CIITA, COMTD1, WFDC5, HOXA1, ICAM1, HMGCS1, DMGDH, SNX33, THSD4, RALGDS, STX3, DHCR7, GDPD3, IGFBP1, STRBP, NR4A3, SH3YL1, PKIB, ABCA2, AXIN2, PORCN, BCL3, ZNF23, GOLGA8M, PLAAT3, PDE2A, RECQL5, MTCP1, RPS6KL1, PAM, HEPHL1, CNN2, MUC1, ISG20, PTMA, PKDCC, SERTAD4, LPO, MPV17L2, CORO2B, TSKU, CCND3, ARHGEF37, TRPM2, ZNF423, JUNB, DEPP1, IFI44L, MCM6, AK4, NAGS, MEAK7, ZSWIM5, MVK, SPRY3, WNK4, PLEKHA8, ARHGAP27, ANKRD12, TENT5B, HHIPL1, FAM167A, TNS4, ENO1, ZNF224, LAMC2, CELSR1, ADM, UNG, SRPX2, APBA1, MXD1, ATOH8, HSPH1, FLRT3, SBSN, HILPDA, UACA, PPM1H, LRRC27, SYT7, CHAC2, TSEN15, RBP5, METTL26, H1-2, TNFSF9, DIO2, PLOD2, HS3ST3B1, KRABD3, H2BC11, HOGA1, SLC25A35, CRIPTO, TEX15, CXCL16, TXNIP, ZNG1F, GPT2, KAT6B, ARHGEF7, SLC1A3, ZFP36, PNCK, SYTL2, CYP11A1, LLGL2, LHX1, POLR3K, MOB3A, SPC25, DHRS2, RIPK4, PLAUR, ADGRL3, BNIP3L, BEST4, PLEKHA6, POLE2, BEX1, CYFIP2, ACTR1B, GRPEL1, TMEM158, CABIN1, ZNF616, RNF122, WDR88, EPOP, ARHGAP23, LMLN, ATP2C2, HOMER1, LIMS3, NOL3, DOK3, CGN, MYH7B, ELAPOR1, PCNA, PCLAF, BEST1, GOLGA8N, NXNL2, IPMK, GP1BA, CFAP20DC, MT2A, RELT, OSMR, TYMP, FGF18, CHRNA5, JAM2, MCM7, PINLYP, VRK1, COX20, OGA, SERPINB7, FBXL13, MAPK7, OFD1, TYRP1, ERVV-1, BIRC3, AMPD3, S1PR1, INPP5D, RBAK, SERF1B, KALRN, C5AR1, TMPO, SLC75A1, RALGAPA2, PLXNB3, PLIN1, RNF187, GPR85, FOXF1, LNPK, TDRKH, MTSS1, TPM2, ERRFI1, PER1, DYRK1B, SLC23A3, ST6GALNAC3, ROPN1L, GASK1B, CLTCL1, RTN4IP1, TIGAR, PHLDA1, FDFT1, SLC2A5, SLC37A2, MMP14, CNTN2, ADORA2B, SEC14L2, CDCP1, ZNF124, ZNF773, SLC26A2, LMTK1, LRRC20, TULP4, PPARGC1A, HSF4, SORBS2, FCGBP, P2RY8, MKNK2, B4GALT7, NACC2, LNP1, CACNA1G, ANKZF1, ZNF550, CABP1, IZUMO4, DNM1, LRP4, NCALD, EFNA3, UBR5, HNRNPK, P2RY11, ZNF563, ZFYVE28, PLAG1, STARD5, DDTL, SPRY1, HSD17B10, LCA5L, NYAP2, IDI1, FIRRM, PPFIA4, HSD3B7, SAMD3, TNFRSF10B, LPAR2, CNTN5, KCNJ14, NDST3, BMP4, PDE1A, PTGER2, PITPNC1, HNRNPAB, PTPRR, SOWAHD, TNFSF10, PRELID2, MGAT5B, HTR2A, TMEM130, KDM4C, IRF9, PIK3IP1, GOLGA8Q, NDNF, IGFBP3, FGFR3, ANKRD29, CENPP, ICAM5, WDR54, TM4SF4, ZMYM2, ITGA2, SETD9, GPR160, RNF24, PPP1R13L, RANBP1, INSIG2, RAB20, PPL, ARL4A, KCTD16, HMGB3, BSPRY, ATP6V1G3, IER3, H2BC15, EEF1E1, KCNE4, LSM10, ZHX2, FLRT1, ZNF488, VKORC1, ZNF567, THBS4, SIRAL1, KIAA1755, TMEM134, TMEM145, ENO2, LARP4, WHRN, NFE2L1, MOV10L1, UNC13A, INKA2, ACP7, LOXL4, VDR, ZNG1E, COBL, PLCL1, PAQR6, PPP1R16A, DMBT1, GLRX, ALDH1B1, SLC46A3, SLC26A9, COL5A1, SPRED3, MRPL47, CRY1, ZNF525, MLPH, AKAP5, FSCN1, ALDOA, ZNF337, FPR3, RASGRF1, BCKDK, RIMKLA, BACH1, AGPAT5, PAPPA2, DHCR24, THBS2, PRR7, GFAP, TMCC3, ITGAX, TAF9B, LGALS8, SAC3D1, CHKA, CDK18, GRID2, PLIN2, KCTD11, CCNG2, PTGIS, FOSL2, PTP4A3, RHBDL3, PKMYT1, TEAD2, SCRG1, VLDLR, ZNF292, DDIT4, BTBD9, EFEMP2, CCNYL1, CDHR5, ARID5A, HDHD5, BAIAP3, CXCR4, SLC8A1, CCSAP, CTPS1, NDRG2, ACACA, PPP1R15A, EDN1, FAM13C, SLC25A25, DOCK6, HSPA8, GATA3, PNRC1, RDH10, DSCC1, GAPDH, PRSS53, ZNF14, RHBDF2, LDB2, H3C6, PER2, IRS2, C6orf52, IDUA, FN3K, TMEM91, TLCD3A, CRABP2, CD70, ZNF134, SRSF1, EEF1AKMT3, CHST1, SLC29A4, COL6A3, PLEKHA7, GPAT2, PANX2, TNFRSF10C, DSC2, HOXA4, EBF4, FADS1, HSD3B1, ZNF654, TIPE2, KDM3A, ARMCX1, SPX, HIGD1A, CMTM1, DLX5, RPL22L1, B3GNT2, ARHGEF26, RRP9, EDN2, SDF2L1, RBM47, GAS1, STXBP4, JUN, KDM7A, DCAF12L2, ANKRD37, LACTB2, KLF4, PHF21A, DENND1C, ITGA11, FAM47E-STBD1, ANO7, IL6, NRN1, RASL10B, WASF3, HECW1, SP5, TMEM151A, CD200, FOXH1, ADAMTS16, PPP1R3C, GPRC5C, RTP4, BDKRB1, MCM4, CBX2, SLC35E1, YPEL1, SYTL5, BMPER, GDF15, MARCKSL1, SERPINE2, THBS3, DDX41, C1QTNF2, FZD4, CENPM, TPBG, PFKL, LSS, CCT5, SEC14L5, TAS2R20, ARID3A, LDLR, NEURL1B, ZC3HAV1L, CXCL1, C5, FRAT2, EIF4EBP1, BOLA2B, OCEL1, CFAP58, GRAP2, TRAF4, PDPR, NFIL3, PRRG4, LAMB3, PFKFB3, SLC17A7, MAMDC4, LOXL2, SCLY, GSTT2B, ZNF618, SMIM43, VSTM2L, GPR137C, ZFP82, PMS2, RCN3, USP37, TNXB, FAM162A, NLRP3, NPAS1, LGALS12, CABLES1, EEF2KMT, AMPH, MXI1, PITX2, TBC1D9B, LRMDA, DNAJC15, LPIN1, CHN1, TMEM97, CADPS2, PDE4C, ZNF436, ID2, PTPRH, SRSF2, SOX4, RASSF4, GCNA, ART4, HERC3, HELZ, ADAMTS6, STAC3, COL7A1, WNT2B, TRIB2, MYCL, APBB3, LRRFIP1, SLC45A1, ERO1A, KLHL13, WDR45B, CGNL1, HSPA4, PLCB2, TEDC2, PLAGL1, ZXDB, ZNF383, ATP1A2, SLC25A36, SLC67A1, MPV17L, SCNN1D, HSPA1B, ID4, PA2G4, GPRIN1, TLR2, IP6K3, PLEKHG4, CAVIN2, ZNF517, PEX11A, POLA1, ZNF160, RHBDL1, CLDN20, SNAPC3, BHLHE41, RAB40C, RIMS2, PIGA, H2AZ1
Column: 41467_2025_62951_MOESM5_ESM.xlsx-DM-αKG_vs_Mock-gene_name

Genes (526): SLC16A10, YPEL1, DOCK4, CHD5, CPZ, ANXA8L1, GOLGA8M, SLC2A5, DMPK, FST, GDPD3, CDH6, SERPINA5, TAFA3, PEX11G, GSDMB, BRINP3, KRT14, ZNF620, SCD, TNIP3, SEZ6, VGF, CPLX1, RIMKLA, AVIL, PYGM, UPB1, PLXNA4, PIANP, PCOLCE, PCDH1, SLC1A5, POLA1, SPTB, CFI, LRRC3, LRRN2, MT1F, DGKB, HS3ST5, UBA7, FBXW10, KCNJ4, H2BC11, LEMD1, RPUSD4, DOK7, MIB2, SLC14A1, SEPTIN4, C1orf198, NTM, VAV1, TMEM130, CNTNAP2, SCN5A, ARHGAP4, RNF128, FABP3, VDR, FAM110B, RAB17, KBTBD8, FGF1, RIMS2, DDIAS, KDM4D, CYB5R3, FBXO24, TPK1, GDF15, TSC22D3, CA11, DMBT1, PRELP, GPT, MYO15A, NTNG2, NOTUM, RAP1GAP2, IL11, SAMD11, ERVV-2, LMOD1, FLG, ADAMTS3, ACER2, TACR3, ANXA8, FADS2, XIRP2, CPNE5, USP2, OLFML1, PTX3, TCEA2, CHST1, BDKRB1, KCNJ2, MTSS1, PCDHGB7, CDA, KANK1, NTRK3, TDO2, HSF4, CYP24A1, FBLN1, AKR1C2, CDK18, FCHO1, FGF12, DNAH1, COL17A1, OTOGL, RRAD, INSIG1, ABCB11, CHI3L1, STRA6, HPD, DEPP1, DHRS12, ADAMTS10, WNT4, PSD2, DDR1, LGALS2, PAPLN, CTNNA3, FN3K, SHISAL1, TGM2, DHRS2, AKAP12, ADORA1, ODAD3, ARPC4-TTLL3, CCDC18, COL16A1, TNFRSF9, CLEC19A, ISG20, CAMK4, SMPD3, SCG2, RAB39B, ROBO4, CNTF, MFSD2A, ALDH1L1, ZPLD1, RAB42, VWA5A, TMEM255A, KCNJ9, PKD1L1, JAM3, ARMC12, PLAAT4, TUBA3D, FSTL5, PDZRN3, ERVFRD-1, PCSK9, TEK, TESC, INHBE, PTCH2, OSBPL5, PRDM6, ACSS2, SEMA4A, EYS, TSLP, SLC1A7, SLC16A12, NXF3, MAFF, EBI3, DBH, SCX, RASD2, PALM, TFEC, PTGIS, TNXB, RNF125, AREG, N4BP2L1, SEC31B, MMRN1, LYRM9, SLC7A11, TBC1D10C, CRYAB, FGFBP3, ENTREP1, PARM1, UPK3B, COL21A1, PDE4D, SFRP2, MVD, SELENOP, KY, S1PR5, LLGL2, WNT2B, GPAT3, MEGF10, HMGCS1, HSPB7, PCDHGA10, PTPRQ, DAB2IP, EML5, PROC, GLRA3, PIK3IP1, DLEC1, BEX1, CD274, KRT16, C4B, POU2F2, MGP, NID2, HMGA2, COL10A1, TMEM151A, LIN7A, B4GALNT2, BST2, PAPPA2, C4A, TEX48, ROS1, FCN2, SUSD4, C7, FSHR, KLF4, STAC2, PYCARD, ARHGEF16, ARPIN-AP3S2, BDKRB2, ALX4, MARCHF4, USH2A, MDGA1, TM7SF2, CRACDL, GLI1, C1QL1, GBX2, FER1L6, DLL1, CD74, SNAI3, KCNH3, NPR3, NCALD, ENAM, FAM81A, TYRP1, TMEM158, AMT, MMP19, SLC26A9, HLA-F, DNAH3, WBP1, MYPN, ZFYVE28, P2RY8, GAS1, PTGER3, ABCB5, RASSF4, FA2H, NCAPG, MFAP4, RORA, DUSP6, MYEOV, SAXO4, PLK5, XDH, TLL1, CIMAP1B, PTK2B, ADAMTS6, LMO3, TAS2R1, C9orf50, MAGEH1, TMPRSS15, DENND6B, SIGLEC11, RGS17, GDAP1, TRIM36, CCN3, MEIOB, SLC44A4, LSS, SULT2B1, MAGEB2, RND1, ADAMTS13, DNAH2, SLPI, FAM78A, HDAC5, FMO3, NHERF1, KCNQ3, GPR55, KCTD4, CRYM, INCA1, SLC45A1, TRIM50, CLDN1, LUZP2, ADAMTS17, TUB, CRB2, RHPN1, C1R, ETV4, GALNT18, SLC5A11, C20orf144, TMEM100, KLHL31, FAM9C, SSC4D, CLDN2, GSTM2, HTR2C, FGF5, C1QTNF2, UBASH3B, IL7R, PRSS27, VASH2, CFB, NOD2, ALDOC, CXXC4, CLEC11A, ESYT3, MGAT4C, TNFSF4, PAPPA, MYO15B, LOXL4, MYOM2, ZNF114, MAF, PLCL1, PLA2G4A, TRPM2, SORBS1, STAR, KRT33B, GDNF, H3-5, MEGF6, CCDC15, CSDC2, RARRES2, STARD13, MGAM, KRT38, RORC, SPX, GIPR, ABCA12, PLPPR4, PROB1, IGFLR1, SLC34A3, NEK8, RASD1, RARB, C11orf21, WIPF3, HLA-DMA, CA9, FGF18, CYFIP2, NRXN1, GPR20, TMEM171, SNCA, TENT5C, SLC16A6, TIAM1, ACAP1, DUSP5, CYP19A1, BMF, GATA5, GPRC5C, SI, CD36, SLC26A1, ADORA2A, HAPLN3, PLCB4, RAB7B, HCAR1, CASKIN1, SCN1A, PDE10A, KIAA1755, MMP28, SCTR, GRIA1, DKK2, SCART1, FZD7, FASN, KLHDC8A, ABCG2, MAP2K6, VASH1, BAIAP3, SCN2A, CD24, UGT1A6, TLR5, GBP4, A4GALT, GRIN3B, KCNU1, B3GALT5, CD82, SVEP1, CALB2, TNFSF18, SPOCK3, EFCAB5, ITLN1, HHIPL1, TRIM29, IFITM10, TRAPPC6A, TEX15, NPR1, RYR2, CAPG, NTS, PIPOX, ATF3, MST1, TMEM191B, NPY4R2, C15orf62, COL9A2, MPP4, BEAN1, LDHD, NFE2, SOX4, TNFRSF19, TMEM91, INSC, TPPP3, MED12L, KCNK3, GGT5, GJA3, CEBPD, EDN1, SERPINB7, HUNK, CHML, CCDC74A, PCDHB14, RFPL4A, CARNS1, CLEC3B, LAMA1, NOCT, SP6, DEPTOR, HLA-DMB, PTPRZ1, ALOXE3, TMEM61, SPON1, MMP11, TSPAN32, CAPS, TTLL3, CCDC181, ITGB4, ASRGL1, BAHCC1, NEBL, SPP1, HEYL, MYG1, PI16, RCN3, COL5A3, IRF6, GAL3ST1, KCNH1, ELFN1, SSC5D, KIAA0040, PRKG2, PLCXD2, ADD2, PSG2, FLRT1, NLRP10, SLIT3, ZNF423
Column: 41467_2025_62951_MOESM5_ESM.xlsx-OE-SLC1A5_vs_Control-gene_name

Genes (289): ACSM5, HSPB7, FN1, ASS1, LRRC15, IFI6, RGS17, SPP1, BRINP1, AOC2, INPP5J, PCOLCE, EBI3, ASIC3, C1QL1, TM4SF18, GFRA1, SUN3, ANXA8L1, SLC67A1, DENND6B, IGFL1, SELENOM, PRSS23, PLAC9, IL32, SFRP4, BDKRB2, SOD3, FMO3, NEBL, OPLAH, CPA4, FBLN1, C1orf198, SERPINA5, G0S2, BGN, PHOSPHO1, B3GALT5, HPD, TTC9, CTSO, COL1A2, VTN, PGGHG, C4A, ANGPTL4, MSC, SLC15A3, CCRL2, NOXA1, NPY4R, FAP, HSD3B2, GRTP1, GRIK2, FADS2, PTX3, ZNF354C, ZNF358, DCAF12L2, CAPSL, SCG5, WNT2B, CNN1, ALPK2, RAET1E, CDH6, MMP3, SHC4, MYL9, FRMPD3, COL7A1, S100A3, ABCA1, ADGRL3, RCN3, CAPS, PCDH15, STAT5A, ADAMTS10, TM4SF1, ADAMTSL4, TMEM71, CA11, NEDD9, DACT3, GGT5, MMP24, SBSN, FOSB, CHI3L1, SERPINE1, CCDC159, PARM1, EREG, BST1, PTPRR, CSF1R, ADAMTS5, MYBPH, SP140, C1R, GGT1, RRAD, SLIT3, GNG11, IQGAP2, NEXN, PDE2A, C1S, VGLL3, FPR3, ADGRG1, ITLN1, INSIG1, KRT34, MAP1LC3A, DHCR24, KYNU, CFI, ACKR3, DENND2A, DNER, TMEM130, PROC, TNFRSF11B, CACNA1C, TNFSF9, SOWAHD, ALPP, ETV4, FABP3, SSC5D, TRPC4, HMGCS1, NPIPA7, TYRP1, MMP11, COL6A1, PALM, CRYAB, COL9A2, SULT1A1, PADI2, SMPD3, CYP19A1, EFEMP1, LLGL2, TMEM178B, MAP2, DPYSL4, CHST13, PDE1C, MEGF6, PDE1A, CSDC2, MMP19, CA9, CAMK1G, BMF, SSTR1, JPH2, TM4SF4, CYSTM1, EDN2, INSYN2B, PLA2G4A, C4B, APLP1, PLAC1, NPR1, PSG5, DNAH1, CEMIP, ETNK2, HSD11B1, FAM9B, DEPP1, CTSF, FST, ACOX2, MFAP4, PLA2G4C, CXCL16, GPR3, ITGA2, SHOC1, ANXA10, CLDN2, GLDC, TMCC3, GFPT2, MGP, SLAMF7, SLC2A5, DHCR7, STAC2, C7, IFI27, UCN2, THBS1, COL5A3, ERICH5, HSD3B7, TENM2, MOK, PGBD4, KRT33B, BEAN1, FPR1, INHBB, ALB, MUC1, TM7SF2, LONRF3, ZG16B, ANXA8, DUSP6, NUAK2, LRRN4CL, HS3ST5, C10orf67, GLI1, RIPOR2, RGS7, M1AP, RP1L1, OBSL1, SEMA5A, NPR3, ADAMTS13, DPP4, OXTR, MRAP2, F11R, HOGA1, TRIB2, STING1, NCF2, IFI44L, FBXO32, CD22, SCD, C3, AK5, NOX5, ANKRD34A, TRIM29, PLXNA4, SORBS2, FSTL1, ST6GALNAC5, PGF, ANKRD2, ERBB3, ABLIM2, C4BPB, UPK3B, HES4, MELTF, ICAM1, P2RY8, PPL, SUSD2, NRXN3, ADSS1, DMBT1, TEK, RYR2, CDK18, WNT5B, GRID2, SFRP2, SLC28A3, FLRT3, TRAPPC6A, REEP6, SDC4, BBOF1, PDGFB, IGFBP5, PSG4, MDGA1, DEPTOR, SSC4D, TPD52L1, HSPB3
Column: 41467_2025_62951_MOESM5_ESM.xlsx-OE-HDAC5_vs_Control-gene_name

Genes (6): RPN2, DPM1, DAD1, RPN1, LMAN1, DDOST
Column: 41467_2025_62951_MOESM9_ESM.xlsx-Supplementary_Fig_1e-Unnamed_1

Paper: PMC12356975
